Paper: PMC9627224
Source: Rummagene, which extracts columns of genes from supplementary tables. Genes are given as human symbols even where the study used another organism, and not in the table's order.

Column: CTM2-12-e1098-s006.xlsx-drugGeneInteractions_SARS_CoV2-Supplementary_Table_4A_Most_significant_differentially_expressed_genes_mapped_to_existing_pharmaceutical_agents
Caption: eukaryotic initiation factor 2 (eIF2) signalling pathway was among the most downregulated pathways (Figure **S4**)  Supplementary Table 4A.xlsx  Click here for additional data file
Genes (131): PLA2G7, MT-ND5, PCSK5, MT-ND6, LPAR6, KCNJ2, ADRB3, ABCC9, SLC36A1, PIK3CG, MLKL, CCR1, JAK2, AQP9, P2RY13, MT-ND3, GZMB, OPRM1, BIRC3, ADORA3, LAP3, PDE3A, P2RX7, CYP2C9, FURIN, CCR5, CXCL10, CYSLTR2, CLEC4E, GALR1, DPYD, HSD17B2, IL2RG, MAP2K6, TNFSF14, EIF4E, PDCD1LG2, PRKCB, HTR3B, ENTPD1, TLR8, CCL2, ALOX5AP, CCR2, MMP13, IL18RAP, PDE10A, LGMN, PDE1B, LAG3, MT-ND1, SELL, EDNRB, C3AR1, CCL11, EIF2AK2, TNF, SUCNR1, CASP1, LY96, CD86, FLT1, MMP8, TLR7, ITK, GRIA4, KCNK10, CSF3R, CYP19A1, CACNA1A, FPR3, CMKLR1, TLR2, CD38, GPR34, SLCO2B1, FGR, ANPEP, CYSLTR1, IL10, IMPA1, FAP, MC2R, MT-ND4, FFAR2, TAOK3, GPR84, AOAH, FPR1, PRLR, CD80, MAS1, CHRNA7, NAMPT, CLEC12A, PTK2B, SLAMF7, CX3CR1, CD37, IGF1, ACE2, CD40LG, IL2RA, FRK, RORB, CD274, CYP3A5, FCGR3A, DCLK1, INHBA, TNFSF13B, CASP5, IDO1, PDE4B, MCOLN2, P2RY6, ISG15, GRIN3A, KCNJ6, DUOX2, CDK15, TLR3, TLR4, CLCNKA, CYBB, GABRE, CASP10, PDE3B, SLC36A2, BCL2A1, GLRA3

Column: CTM2-12-e1098-s005.xlsx-Sheet1-Supplementary_Table_2A_Differentially_expressed_genes_from_GSE147507_dataset
Caption: Supplementary Table 2.xlsx  Click here for additional data file
Genes (219): SELL, F8A1, NFKBID, RASGEF1B, S100A8, MAP4, MAP2K6, FPR1, LGALS9, CCL4, IFITM3, TLDC2, TNFSF14, C1QC, SRGN, STAP1, RIPOR2, PSTPIP2, NDRG1, SERTAD1, RAB8A, TNFAIP1, BASP1, P2RY13, SIRPB1, JUND, FGR, SLC39A7, PTK2B, CLDN5, RNF19B, APOBEC3A, SAMSN1, MGLL, IDO1, MNDA, RPSA, CCL3L3, S100A12, USP18, FFAR2, CDA, AQP9, CLEC7A, CD37, TPSB2, TPD52L2, RAPGEF1, DNAAF1, IFIT1, TYROBP, TAFA2, DDX5, OASL, UCP2, C3AR1, QSOX1, SSH1, CCL4L2, GCH1, PIEZO1, RGL4, CCL11, LY96, RPS5, CIRBP, CCL7, CD38, CCL19, CDC37, GCA, SAMD9, S100P, SLC25A3, HP, OAS2, EVI2B, UBXN1, FCER1G, LAMP3, CCL8, CXCL10, TAOK3, S100A11, SERPINB9, BAG3, MXD1, H2AC18, IFIT5, ABLIM1, SERPINB6, CEACAM1, RPS3A, CSF3R, UBE2L6, PODXL, LCP1, TNFSF10, GBP5, ZC3HAV1, DDX60L, H2BC21, PLAC8, CLEC4A, TFEC, CXCL16, OAS1, MCTP2, SYN1, CHI3L1, PYURF, HERC5, EEF1D, ATP1A1, ARHGDIB, IL1RN, CEACAM3, CD53, ZBP1, RPSA2, ROBO4, MX1, CARD16, FGL2, TNF, ADGRE1, ALOX5AP, IFITM2, LILRB3, GNG5B, CCL3L1, ARRB2, BTBD19, OAS3, SP140, BCL3, KCNJ2, ISG15, CHI3L2, TASL, IFITM1, KLK10, PLEK, SRSF5, EGR1, MX2, CTDSP2, LCP2, RHOH, NBN, SHFL, RND1, RTP4, TUBA1A, CCL4L1, HSH2D, PPP1CA, TMBIM1, IFIT2, H2AC19, OLR1, LILRA6, TNFSF13B, LILRA5, GNG5, BCL2A1, CSNK1A1, FOS, IGSF6, ACTB, MARCKS, CACNA1A, FCGR3B, SPI1, SAMD9L, IFI6, EPSTI1, SLC6A16, PGLYRP1, IFIT3, EIF2AK2, FOSB, TMEM71, NT5C3A, TGFBR2, TREM1, CASP5, WAS, TUBA1B, RIGI, CLEC4E, CAVIN1, DOK3, RPL3, AHNAK, NAP1L4, MMP8, PATL1, JUN, DAPP1, MPV17, CSTA, FYB1, TRIM38, RPS6KA2, IL2RG, GAPT, GPR84, FCAR, GPX2, S100A9, PADI2, CLEC4D, PRMT1, IER2, IFI44L, KCTD10, UBC, SERPINA1

Column: CTM2-12-e1098-s002.xlsx-Sheet1-Supplementary_Table_1A_Differentially_expressed_genes_from_GSE152075_dataset
Caption: Supplementary Table 1.xlsx  Click here for additional data file
Genes (2280): GSTT2, LRRC71, MPEG1, COQ4, RPL3L, OCIAD2, TMEM134, ARHGAP11A, CYS1, NHLRC4, EXOSC7, KLF15, SELENBP1, TMEM258, LEUTX, CES1, ZNF703, GAS6, SPEF1, PPP5C, ADAMTS14, NDUFB7, GBP5, CYB5D2, LSMEM2, TMEM200C, TMEM42, TNFRSF18, ITGB5, BLOC1S4, IGFBP5, OCEL1, PBX1, CIB1, HMGN3, CYP27A1, RETSAT, METTL26, ICAM2, AIM2, JTB, RPS14, BCL2L15, UBE2S, TIMM44, RNF113A, PNKP, SELENOO, LAMA5, MT-ND6, ANKRD65, PPP1R16A, VPS26B, RIPK4, ZNF511, TTC29, IGLON5, TACSTD2, DNAJB1, RNF103-CHMP3, TMEM126A, KIF19, FIS1, RFNG, IZUMO4, CEL, NDUFAF3, MRPL40, MDH2, CLDN3, TLCD1, INCA1, IL18RAP, USP5, GJB3, IGSF8, RIBC2, CACFD1, RPL4, PRR18, MDP1, UBE2J2, DOK7, ZNF283, FLT1, PMVK, NHSL2, EEF1A2, RPL17-C18orf32, APRT, CDKN2C, VCF2, RHOT2, ADIRF, MFSD6L, CATSPERD, DLEC1, PWWP2B, PHPT1, MRPL53, LAIR1, CCR5, MS4A4A, TNFSF14, RPS6, ECSIT, CSTB, PLIN2, NMI, ZC3H11D, CFAP157, MAP1LC3A, KRT8, CCDC102A, AGA, TNFRSF12A, COX6A1, HSPA5, PTPRC, SMIM19, ELMOD2, PSMB10, MRPL20, ALG5, DCTN3, CERS2, TUBB4B, PHF13, OLFML3, NAV3, PLCL1, MRPL12, CBX4, NAGLU, STEAP3, SNRPN, FAM174C, NCLN, USP18, RPL23A, NDUFA11, BIK, TAX1BP3, FAM187A, SLC38A10, POTEC, UBXN6, MRPL14, FLVCR2, HOATZ, KRT5, C1orf35, QPCT, SCRN2, YIPF2, AGTRAP, S100A16, LRRC43, ERLN, FYB1, CMTM4, CCDC169, CCDC34, PCSK9, LRRC45, WDR5, SKA1, MRPL28, ETNK2, C6orf58, NME3, PARP9, PSTPIP2, SRRT, BAMBI, MX2, NDUFS6, POP5, RPS17, NINL, TZMP1, MAS1, PDZK1IP1, PTK7, OBSL1, RD3, TSPAN17, BORCS7, ACYP1, RHOD, FNDC11, CIMIP1, FAIM, GAR1, NDUFA2, KRT15, EPHX1, PEX16, H3-3A, GAS2L2, UQCRFS1, TMEM129, SIRPB1, CCDC17, PASK, HTN3, DDRGK1, OLFML2A, AURKAIP1, TIMM17B, SSUH2, JAG2, FAAH, NGEF, TXNDC17, ASIC1, PPP2R3B, LAMTOR4, CD80, CD200R1L, TNNC1, SLC2A4RG, MS4A7, PCSK5, COXFA4, IFI16, CCDC61, GRAMD4, GPRC5C, CLIC2, RAMP1, MRPS24, ARL10, TBCA, NHERF1, RPL27A, HEPACAM2, KRT18, ITPRID1, LGALS3, ACTR1B, STARD3NL, MRPL15, RPS13, MIF4GD, HADH, DYNLRB2, SLC8A1, SGSM3, DVL1, CXCL10, GNAS, SYNGR1, RTN4RL1, TPT1, PEBP1, NSUN5, COX4I1, RPS27, CCNQ, ACP1, GADD45B, MCRIP1, NAPRT, CDKN1C, TECRL, PRPH, CUEDC2, LY6H, POLD2, TXNDC5, PHLDA3, CCDC107, RBM3, ATP5IF1, CA9, MLF1, CMC1, TMEM35A, SNF8, MSRB3, STUB1, TRMT61B, PTOV1, TLR3, CIAO3, IL2RG, CSMD3, RPL15, SCGB3A1, APOL1, MORN5, GDF6, HOXB13, DZIP1L, IMPDH1, RPL37A, CHCHD6, RPL28, CFAP46, GPX3, PRICKLE2, CABCOCO1, C16orf89, ADGRE1, PARS2, CD163, RAB11FIP3, ROBO2, ERN2, ODAD1, ALS2CL, LMF2, CYP26A1, RGS1, SPNS2, CD79A, DNER, FKBP8, ETV5, BCL2L14, ENO4, SELENOK, PTPRO, ZBED8, GPAA1, MAPK8IP1, ENGASE, PTN, XTBD1, SERPINF1, SDC1, CRACR2B, PEX39, FLI1, UCK1, ATP5MG, TMEM273, RPL17, ST6GALNAC6, ESPN, SLAMF8, IRX3, NME1-NME2, COX5B, PTTG1IP, TUBB2B, CBR1, TMEM51, GDF9, ARF5, TAC4, ST6GALNAC1, NUDT8, CRYL1, RPL30, POP7, ASB13, RSPH14, PAQR4, VSTM2L, PRPSAP2, RPS10-NUDT3, NENF, ATP5MK, EFNA1, COMMD6, BSG, BMERB1, CMKLR1, BBC3, GSN, CFAP99, SDF4, SLC39A13, VILL, MRPS34, HSPA2, AHCY, CXCL13, XAF1, IL17D, DPCD, DLGAP3, LOC107983987, ANAPC2, GALNT2, PLCD1, SOX15, TCEA2, TRPT1, APOA2, ENHO, RPS10, EML2, THAP11, GLB1L2, TRAF4, KRT10, PPP1R37, JOSD2, TBCB, SELENOW, THAP4, NTF3, ZDHHC1, CITED2, FSCN3, MAPK15, METTL9, DLK2, EIF3C, MTX1, SYT2, SERF2, GJB1, HSPBP1, GSTP1, DEGS2, PLA2G7, TMEM141, PHYH, IGSF6, GPR141, POGLUT2, HSFX4, KIF15, RASSF7, LGALS7, NUDT4B, NEXN, ERCC1, APOL2, TMEM205, IGFALS, RPL36A, TRIM74, RPS3A, TP53I3, S100A1, MUL1, PYCR2, HMBS, CCDC74B, TMA7, SYCP1, CFAP73, PPP1R7, PCIF1, SCGB1A1, IDUA, CMYA5, PDE3B, COL4A5, HAVCR2, BLOC1S1, UNC5B, LDHD, CCDC33, LMNA, DDX60L, RPL38, ZNF816-ZNF321P, EXOSC4, RER1, EFHD2, CNNM3, TMEM238, TUBB3, SNX25, MPC2, ZG16B, CLBA1, CAP2, H4C8, DENND6B, C1QB, ANKK1, ITPKC, TFF3, GLRA3, QARS1, PSPH, SIVA1, IFT140, UQCRQ, CHADL, ITGA3, DGKA, SEPTIN9, TOMM5, SLC75A1, SFXN4, KIAA2013, UPF3A, MFAP4, OPRM1, ENO2, FIGN, PEX10, ITPKA, RGS22, UBL5, PIR, SPATS1, CLXN, GEMIN7, MAP1B, KLHDC8A, S100A6, CFAP97D2, NPB, PDRG1, MISP3, HBB, UBXN1, LLGL2, MSR1, SWI5, NHP2, ERI3, ATP6V0B, SPARC, SMTNL1, LOC102724197, CD274, CAPN1, NDUFS3, HMG20B, FBXL14, MUC19, BOLA2B, GBP1, RNASEH2C, RXRB, WARS1, CCM2, HERC6, PKHD1, KCNH3, PLSCR1, PRR29, LENG1, CD300E, ERF, P4HB, PRRT3, ODAD3, MEIG1, RANBP1, DYDC2, DZIP1, NUBP2, CD59, ARPC1A, ROGDI, WASHC1, H2AC8, GON7, TARBP2, MRPS7, DNAAF6, MYG1, PLXNB1, GPR34, FGF13, CFAP144, ELOB, CCDC74A, ERGIC3, ABHD17A, COMMD3, FAM180B, LIN7B, MRPL21, VAT1, SLC12A4, CBR3, CHCHD5, PDE1B, TRAPPC3L, SMOC2, NTHL1, NTN1, MARCHF1, RTP1, P2RX7, PC, SEPTIN4, ENPP5, DPP7, REM1, ANKRD24, NCS1, IGLL5, CTSH, PCSK4, NIBAN2, SEMA6D, MCAT, TMEM204, OAS3, H3C1, FNDC4, ARFIP2, C11orf16, EEF1B2, HERC5, IFI44L, SERPING1, CYB561D2, SULT1A1, NDUFA8, PET117, MS4A2, C2orf76, SAMD3, GMPPA, CD40LG, AKR1C3, CCNO, WFS1, CPXM1, ALDH3A1, PBX4, SP100, GNAI1, LRATD2, PIGQ, AADAT, NDUFB2, POLR2F, RPN1, SDHAF1, LAMTOR2, TNK1, GAPT, CTSD, ISOC2, DEAF1, CCDC85B, TADA3, MIEN1, BTN3A1, POR, PROS1, GTPBP6, G6PC3, DERL3, HIRIP3, NOXA1, NDUFV1, RPL35, C21orf58, TSSC4, SRRM4, HAUS4, FAM241A, POMGNT2, CCDC12, SLC36A1, NUDC, PRSS22, PITHD1, MCEE, MST1R, PPP1R1A, CCDC146, IL20RA, PPP1R14C, TAB1, LYRM9, ANAPC11, AGR2, MS4A6A, S100P, MRAP2, TKFC, ZFYVE28, POLR3H, TFPT, EIF3K, RHBDD2, NAMPT, PFKL, TNFSF13B, BUD31, CYP39A1, DDX49, ZIC3, NSUN3, TRABD, BRIP1, NEIL2, RASL12, NDUFB1, FBXW5, SEC14L3, DLL1, CFAP410, FAM78B, MFAP2, H1-2, PACRG, CALML4, RARRES2, TMCC2, PKNOX2, SNX20, OAS2, CIBAR2, NSMCE1, ZNF581, IL2RA, ACOX3, SYNPO2L, SLC25A29, SERTAD1, BEX5, IGFBP6, PAM16, RPS3, NAIP, MLKL, TP73, POPDC1, FZD8, C10orf95, RPL37, LSR, SHISA9, SRY, BFSP1, RFXANK, PLEKHF1, ATP2C2, GIMAP4, LOC102724023, NPM3, HBA2, FARSA, ARHGAP39, LAMA3, FBL, MPP1, DHRS13, CNGA4, XRN1, GIPC1, CYGB, DGUOK, RNF126, PMM1, DBI, WDR38, NMU, CALR3, RPS4Y2, SCX, SLC25A44, TMEM59, NOL12, SPAG7, ATP6V1B1, LRRC75A, CCDC8, MILR1, BCAM, RBM38, PSENEN, NOTCH3, ADGRL1, COX7B, ACOD1, NPDC1, DNASE2, POLR2E, CERS4, CYP19A1, UBTD1, TRMT2A, RPS20, RPS16, CALML3, AKR7A3, KRT17, RPL19, GCDH, RPL18, WDR90, ID1, PITX1, MZT1, SLC51B, EEF1D, RPL26L1, COASY, JMJD4, SAP30, ITK, CHAC1, MAGEF1, CERK, ATP5ME, C11orf71, N4BP3, NDUFAB1, TXN, CCSER1, RAD9A, SLC36A2, RPUSD1, CFAP97D1, STK16, HDAC10, NDUFB10, NMRAL1, DAPK3, SLAMF7, CDK4, DGCR6, TLR7, LASP1NB, CLDN4, NDUFA13, MVP, LMO1, CD19, TNFRSF19, HES6, CFAP96, LGR6, IGFL4, CLDN9, LRP4, NFKBIB, SLC25A25, OSR1, DNAJB12, SCAMP3, ACSL4, E4F1, AMELX, MMEL1, PTRHD1, RPS24, NEURL4, CDCA4, CLU, GRHPR, PRRG2, ARVCF, MT3, CNPY2, SH2D1A, LRRC73, NRN1L, SACK1E, MICOS13, MYDGF, DNAAF3, ZMAT5, BUB1B-PAK6, AQP9, MYC, TUFM, CTNNB1, CITED4, CYP4B1, FCER1G, CYBB, ATG101, ZMYND10, CYBA, CD96, RORC, FN3KRP, SIX5, IFIT1, S100A13, RPLP2, HNRNPA0, ACO2, TEF, LAMB1, IFI27L1, VWA7, METTL25B, MBTPS1, PPP1R35, TRIM28, C1QC, SSBP4, ONECUT3, S100A4, B4GALT7, ROMO1, SLC25A11, KLC4, CSRP1, ECHDC3, SGTA, B9D1, ANKRD39, SMIM34, PATL1, KLHL14, TRMT1, FKBP2, PFN4, UBE2M, STARD10, PHLDA2, PNLDC1, SNRPB, COA4, HADHA, GSTA3, KCNQ1, CCDC124, SLC25A1, GRIA4, PSMB3, FAU, SLC20A2, ACOT8, KRT19, MORN2, PCBD1, JPH1, TMEM270, NDUFB8, CYP2W1, EIF4H, SELENOS, PPP4C, LILRA5, AKAP1, RASSF4, OASL, ULK3, TRADD, DDA1, MTAP, HAGH, GZMB, EIF2AK2, CTSB, SNCG, CPA4, CD164L2, TFEC, DNAI2, POU2F3, TMBIM4, SLPI, CAPN9, RPRML, AKR7A2, SSNA1, CPLANE2, CDK15, TEDC1, ALOX15, TMEM190, CYB5R1, PTGES2, IFITM3, SELL, TMEM175, CDH8, CRIP2, PPP2R1A, SDHAF3, CHMP6, TTLL10, PBXIP1, NDUFC1, ANKRD22, GAA, C1QTNF5, UCHL1, FDXR, JAGN1, COL21A1, CBX8, ADAP2, MCRIP2, EPB41L3, PEPD, CTNNBIP1, STRN4, DDR1, DGCR6L, PFDN5, MRPL11, CTXN1, KLK11, MPG, COQ8A, FSTL1, GLTPD2, TMED1, PDE10A, H3C4, DDT, KATNB1, NDUFA3, ORAI1, ARMC6, EFNA4, JUN, SIGLEC12, NRSN2, HAGHL, NBL1, NNAT, SLC25A6, EIF3L, SIT1, SLC35A2, NPTX1, FAM50B, ATP6V0E2, CMC4, DDX28, VSIG4, RFXAP, MTERF2, HLX, ANO9, EID2, NUDT2, CD9, TEAD3, NOL3, TRIP13, C3AR1, MZT2B, DVL2, OAS1, PSMG3, FASLG, TMEM14A, KCNK10, CDC6, TSNAXIP1, RPL7, TMEM39B, IFI44, PLA2G6, HMGA2, COX5A, PCBP1, MACIR, GUK1, AP1S1, MRPS26, TMEM223, DUX4, METRN, KLHDC1, ANTKMT, IFIT3, CCDC51, CASP10, LAMC2, GSS, PAOX, OGFOD2, SELENOH, ROPN1B, UQCC4, ABTB1, UQCR11, C1orf122, AKT1, HIGD2A, PDCD5, TCFL5, CUL7, NME5, SOD1, NT5C, GRIN3B, ISLR, DCDC2B, TXNL4A, LARP6, CLEC5A, PSKH1, ELMO3, TSPAN15, F13A1, EVI2B, SAXO4, SNX7, ST14, TRAPPC2L, ID3, DOK4, BAIAP3, UBAC1, GPR85, NCBP2AS2, TPSAB1, RABEP2, C15orf62, HS3ST6, PGAP3, YIF1B, DDOST, SLC22A4, ZNHIT2, RPL31, ITGB1BP1, EDF1, MAGED2, FAM174A, URGCP-MRPS24, CIAO2B, HTR3B, BBLN, AKAP14, DUS1L, DEFA3, LLGL1, C22orf15, RABL6, TCF21, GCHFR, CTNNAL1, DHCR24, PTPRN2, DNALI1, KCNN4, SEMA3F, GJD3, PDLIM4, FBXW9, GIMAP7, HLA-DQB2, ZC2HC1A, RHOB, TRIM5, ITGB4, WDR46, BPIFB1, COX8A, TOR4A, CASP1, FLII, HINT1, ADAM15, PUF60, RPL10, PHB2, CFD, PCK2, BPIFA1, STAP2, NALF1, MTLN, DHX30, LSM4, IRF2BP1, RHOC, TPPP3, B3GALT6, FRMD3, DYNLT2B, THOP1, JMJD8, MSLN, CTSF, ARHGDIG, LRRC26, XXYLT1, CDH6, NRSN1, BEX2, EVPLL, NSG1, CLDN23, CCDC179, MS4A14, BRD1, LGALS7B, PARP14, AGR3, TMEM9, TMEM98, IFIT2, IL10, C10orf67, PIH1D1, RND2, UBL4A, MRPS31, NBN, RPL10A, LTF, SH3RF3, SIM1, KRTAP9-7, ZNF48, ETV2, OR8D1, RNASE2, H1-10, IGFBP2, ALKBH7, UQCC5, PDCL3, CHRDL1, FZD7, ATOH7, BAD, EMC6, MACROD1, RAP2C, RPP40, ARL6IP4, STOML3, EVI2A, PDCD1LG2, SIGLEC1, TXNRD3, SF3B5, TST, MRPL36, VMO1, SMIM26, KIF22, GINS1, COMTD1, ZNF688, PCDHA13, DYNLT4, SPINT2, EFNB1, CFAP298, COPS6, OVOL1, S100A2, PSMA7, NICOL1, NDN, MAP9, PPP2CB, PROX1, TUBB2A, LRRC42, TEKT2, GCSH, C12orf57, PPOX, PYCARD, CIMIP2B, COPE, ATP5F1D, TXN2, NAXE, IFI27L2, PNPT1, TELO2, TNFAIP6, FBXL6, LAP3, HSD17B8, KRT13, SCGB3A2, ESRRA, MEFV, WNT7A, WNT3A, ALDH4A1, ZNF771, MX1, ANXA13, CFAP100, IFT43, RPS19BP1, CHPF, GDF15, PLA2G10, RPL3, SLC25A28, SDSL, CCDC13, CHMP1A, CHAD, CENPX, WDR13, TTC12, EMC9, COL6A1, NPEPL1, EPPK1, RPL13A, REXO2, CD99, NOP53, DYNC2I2, NPAP1, PNPLA6, GNMT, PRXL2B, WFDC6, GET1, C11orf97, ASL, ASZ1, LRFN4, CCL17, LYRM4, CISD1, SPATA20, BEND5, ASAH2B, ZNF837, TAF6L, MC2R, MARVELD1, SLCO2B1, GEM, PTPMT1, USP32, CHRNA7, PTPRF, RPS4X, GPR108, PRADC1, MVK, BEGAIN, FZD1, GET3, KRTCAP3, CTRL, MAGEH1, CCDC157, SEZ6L2, SLC4A10, SLC16A13, DTX3L, ADCK2, SMOX, APOD, DDX60, NMB, RASL11A, RAET1G, TEKT3, HHLA1, MUC3A, NPTN, RPL29, SDS, CCDC24, PNMA6A, PTHLH, ANKRD35, PRDX5, CLDN7, EPM2A, FMC1, DAG1, BICD2, CCDC89, MCRS1, TRAPPC2B, ZNFX1, TNNT3, WDR86, HBA1, MRPL52, SLC33A2, AP2S1, CACNG6, RBM24, CARD6, PPP1R42, PDIA4, CFAP77, VPS37D, TLE5, GNPTG, NDUFA1, IFT27, SIL1, H4C11, PCDHGC3, NSMF, PRY, CKB, FAM81B, ATG4B, ACCS, NECAB3, SLC1A5, MBD3, IDNK, ENTREP1, RPLP1, BLVRB, IDO1, GP1BB, FBP1, KLHDC2, RPL18A, GREB1, TRIM69, PARD6A, CBX7, CTTN, NT5DC2, TIMM29, CFAP276, LRRC46, MACROH2A2, KDM4B, THOC7, TMEM191B, PIGR, DNAJC25-GNG10, ARPC4-TTLL3, LRIG1, CCDC40, LGALS9, DCXR, IFT57, NDUFS8, LCP2, SUN1, VPS51, ELP5, HEXIM1, UPK3BL1, GABRE, GIMAP8, CXCL11, SCGB1C1, RPL9, HRAS, BTBD6, TPRN, SART1, H3C12, C1QA, BTBD2, USP15, TIMM13, PTPRU, TLE2, TAGAP, RPL36, CXCL9, RCVRN, GGT6, MMP24OS, GNB2, TALDO1, ZFYVE27, UQCC2, ADIPOQ, TOMM7, MAN2B2, MPND, POU2AF3, CDHR4, GTF3C5, DUS3L, PSCA, CENPO, WLS, NEDD8-MDP1, TRMT112, RPS9, DAB2, PRPF40B, ELF1, RABAC1, GALNT18, TTC32, GAS1, FAAP100, PTS, ZEB2, RPL26, SF3A2, COMP, RGS18, C7orf57, UCN3, SLC22A23, CLEC12A, FXYD1, SCGB2A1, MRPL23, NPM2, IGFBP7, TRIM3, RPS19, RPL32, DHRS3, RPL7A, RDH14, IFI6, LSM10, ERP29, UNC50, CAVIN3, SLC16A5, STX10, SNX17, LHX2, RAB25, MRM1, R3HCC1, EPB41L2, MTA1, ALDH5A1, TAGLN2, SPOUT1, CHCHD2, CTU1, SPPL2B, ARL16, CD2BP2, POLR2I, RPL35A, SERPINI1, BCR, CCR1, GRTP1, LAG3, HFE, GMPPB, CIMIP2A, DNAAF19, SDK1, CLEC11A, SURF2, CDNF, CUTA, FABP6, TRAK1, OAZ1, ENDOG, RIBC1, ONECUT1, TSPAN9, SLC52A2, CCL4, ERBB2, RAB11B, POLE4, GFER, CPE, NYNRIN, CHID1, TIAM2, B3GALT4, CDK5R1, ELF3, CFAP53, PRLR, SLC12A7, PAXX, LRRC10B, H2AC18, FCGR3A, CSGALNACT2, RPH3A, KLF4, SLITRK2, FBXO39, ZSCAN18, KEAP1, STAT1, SLC23A1, RPS11, MYL6, FEZF1, PFDN4, DPM3, GIMAP2, CD226, NGFR, ISCA1, STAT2, PLEK, CCR10, DXO, THYN1, MYL6B, TIMM8B, RACK1, PRMT2, SLC13A2, PSMB6, CST11, THAP7, LRRC34, SLC7A7, P2RY6, ZNRD2, DDAH2, CMBL, GTF3C1, TENT5B, NPTX2, RPS12, IGF1, EFEMP1, CROCC2, CLEC4E, TM7SF2, SURF1, AUH, POSTN, PRKAR1B, PCDH19, INHBB, NUCB2, TMEM201, CXXC5, ZNF428, BORCS6, TOMM20, ECI1, CNGA3, CLMB, NUDT16L1, HDAC11, COX14, TCEAL3, PRSS36, ABHD14A-ACY1, PLXNB2, MRPL55, PPP1CA, SLC27A2, HMCES, TMEM219, NME2, RPS8, ICAM3, FBXL15, PEMT, MEX3D, MRM3, CEBPA, NLRC4, B9D2, EEF1G, TLR2, CDKN1A, CLIC4, GPR162, FAM229B, SULT2B1, TMEM208, SMCHD1, EPN3, PGAM2, PIN1, MOB3C, DHRS4, THOC6, PTPRE, GGT7, NR2F6, LILRB4, CFAP65, HDHD3, IL12A, WRNIP1, SPARCL1, FBXL13, COQ8B, TEKT4, PMP22, NOP10, C14orf39, UBE2L6, ROM1, RPL41, SLX9, RNF208, CCL2, VPS28, NOB1, LKAAEAR1, RRAD, EXOSC5, PQBP1, MRPL54, ZNF446, MAPRE3, PODXL2, SMARCD2, CST6, CLTB, CRADD, ZNF775, DRG2, TRIM71, ATG9B, GCAT, MED30, CHCHD10, SDF2L1, OAF, HMOX2, PRR7, PLPPR3, FPR3, CDC34, MANF, RNF224, BEST4, TCEAL1, GADD45GIP1, NR2C2AP, ZNF429, MRPL57, DNAJB2, HEXIM2, CLGN, MRPL38, TMC4, EFNA3, NUDT17, CELSR1, MB, ACE2, TNR, ARL4D, ADGRE2, PRR11, UBXN11, CFAP90, ITPA, POLR2J, SVOPL, ZNF90, LAMB2, CD151, CAVIN1, ZSCAN30, SLC25A10, RPL8, DMAC1, SEC61B, GALE, NUDT14, RNH1, CNPPD1, CALB2, CD84, NUB1, SELENOM, ZGPAT, MIF, RGCC, CCN5, APOL3, KNDC1, IFTAP, CD82, MNDA, ZNF32, KTI12, DNAL4, NPBWR1, OVOL2, SH3GLB2, PPIA, RPL24, MOB2, ZCCHC2, CCR2, MTHFS, STK25, AK1, RRP9, MKNK2, MGAT4C, ABCB6, STOML2, SPATA24, TSPO, INAFM1, TSPAN7, LRRC23, TUBGCP2, VPS25, ISYNA1, RNASE6, NPPC, ECHS1, TCEA3, IFT20, PCSK1N, FXYD3, ENKD1, HELB, AAMP, H2AC19, TMEM45B, DHRS4L2, LTK, SLC2A1, DCTPP1, CPSF6, IMPA2, LUM, CSNK1G2, SERPINB9, AP4M1, CHPF2, TMED9, PROC, DKK4, MRPL41, ATP5MC3, SPATC1L, PRY2, ARHGEF17, SQLE, TRIM38, BABAM1, TNIP3, PTCD1, PKD1, FADD, DRC12, SAT2, PRDX4, CFAP210, ACSF2, FCGBP, SNRNP25, CYSLTR2, PKP3, LHPP, PDAP1, PLSCR3, PIGZ, NXT1, CYB561, INHBA, SLC66A2, COL4A6, RPLP0, RPS27A, TMEM52, HSBP1L1, GALR1, TAGLN3, SMPD2, GARIN5A, CBLC, UQCRC1, NEGR1, SEPTIN5, ANKRD23, LPAR6, EPHA2, JMJD7, EEF2, SUCNR1, VARS1, RANGRF, ZNF285, ENTPD6, SAMD9, RPL21, COPRS, PPP2R2C, EBPL, FGFR3, RCN2, MUCL1, TMEM121, ABHD14B, PLXNA1, VSIG2, HNRNPA1L3, VPS37C, CCL15, GBP4, PLEKHG5, CADM4, PTGS1, NEDD4, SP110, ZNF684, IFITM1, ENTPD3, H3C13, SLFN12, RPL39, EZR, TBL3, AOAH, RPP25L, CORO7-PAM16, TRIP6, SLC30A3, FNIP2, RPL27, RPS7, XYLT2, BATF, EMC7, NAT14, SYT6, FARS2, FTSJ1, C6orf52, NACA, RPS29, CFAP184, CYB5A, MSRB1, SMIM20, CAPS, RETREG1, CENPT, P4HTM, CMA1, ETDA, RBP1, RPS2, APOL6, ATP5PF, GSTA2, EOLA2, SLC7A4, POTEJ, SPSB2, HACL2, WDR1, LRWD1, LRPAP1, EIF3CL, EIPR1, KCNJ6, RASD1, C6orf118, STARD8, TEKT5, ECRG4, ZNF524, MTO1, RPS21, SPMIP6, SLC16A11, CTIF, C19orf53, HSPA1B, TMEM101, HYAL2, RPL12, C12orf75, EPHB3, TOP1MT, DECR2, LFNG, CA8, ABHD2, RPL13, LYPLA2, C1orf53, HINT2, PCED1A, MUC13, CD24, CIBAR1, COA3, HS6ST1, KMO, TSPAN11, CD209, CYB5R3, ATAD3A, CD81, SMKR1, BOK, FUZ, ADISSP, PEG10, BDH2, SP5, RHCE, MALSU1, RPS15, CLEC7A, SYTL1, HTRA1, CX3CR1, OLR1, MICA, CCN1, BRMS1, RIGI, SBK1, H2AJ, SP8, ST6GALNAC2, SPTA1, ALDH3B1, COX7A1, UPF1, GFUS, NELFB, PIERCE1, VPREB3, RAPSN, GRIN2D, AQP5, LAMP3, PAFAH1B3, C20orf96, GIMAP6, RPS5, PXMP2, CISD3, DRC3, TRIM8, LRRC61, TRAPPC6A, PLCXD3, TSR3, POU3F1, EPCAM, SLC3A2, TP53I13, GADD45G, HSD17B10, RTP4, H2AC25, OR11A1, PKIG, REEP6, NDUFAF8, RPL23, TMEM115, SIGIRR, ANOS1, ABHD8, SCAND1, RSPH1, DHPS, FAM3B, AK8, LRFN1, MRPL2, SLC44A4, UBXN2B, LSM14B, TLCD3A, ARL3, RPL5, ARFGAP1, PZP, CROCC, COPS9, GPC4, GADD45A, OR14L1, JUND, LRP11, RHPN1, TEN1, CLEC2B, MRPL33, NDUFC2, EPS8L2, BEX3, DEXI, DDIAS, PROSER1, SLFN5, CMPK2, ABCC9, AGPAT2, CCDC39, RPL6, RPS28, CCDC57, ABLIM3, PRDX2, GPX1, B4GALNT3, RASGRP3, TMEM237, MAGIX, H1-5, ISG15, LILRB1, TUSC1, BATF2, PGP, TMPRSS2, POLR2L, WDR54, FBXO2, ADCY9, CYC1, ROPN1L, SMIM22, SMPDL3A, STBD1, B3GNT9, KLRD1, LTC4S, ZBTB48, OXLD1, CRELD2, EMD, APOBEC3A, TRAF7, PCDHAC2, SNRPD2, COMT, LCE1A, LGMN, RILP, NDUFS5, LRP5, RIIAD1, ARMH1, CRIP1, RNF213, IFIT5, PGAP6, MICOS10-NBL1, EFNB3, ARC, PPP1R1C, ADAMDEC1, TEX26, TSTD1, METTL27, ANAPC16, PCBP4, DRD2, GSTA1, NDUFB6, RSAD2, RSPH9, CLSTN1, EPHB4, CD68, CNKSR1, GNA11, ESS2, DNAAF8, MRPS2, BOLA1, LMAN2, SLC25A39, RPRM, JSRP1, CHKA, TMEM160, GRIN3A, EEF1A1, SPON2, UNC93B1, CCL8, H1-4, SPSB3, MID1IP1, POFUT3, SAMD9L, C17orf58, UQCC3, ELL3, MYL11, DNPH1, CIRBP, CCDC59, PGLS, KLHDC8B, CHCHD1, TNFSF10, COLEC12, IQCE, PANK4, SMDT1, LRRK1, SNAI1, TFPI2, PRPF31, TKT, KCNK5, CCDC137, FAM234A, RUSF1, RPS15A, RORB, RPL34, PDE3A, C1orf162, HSD11B1L, MRGBP, NTMT1, EPSTI1, DOHH, TPM2, CFAP95, PUSL1, IL17RC, SUGP1, NAA38, PLEKHJ1, MAZ, INPP5E, RITA1, MT1F, THAP3, NOSIP, HMGN2, MICB, SCGB1C2, CCDC78, CEACAM1, FAM3D, EIF3F, ADCK5, RPS18, PTCHD1, SCARF2, DEPDC7, PLTP, CD86, PDE4B, CYP2C9, SHANK1, MMS22L, AFG2A, MGMT, DEPP1, YIF1A, DPY30, SIX2, ZNF593, SREBF1, APBB1, TRIM22, ATP5F1E, RUVBL2, SSR4, TEX264, SLC2A3, RWDD3, ADRB3, TCTN3, UXT, MED22, HABP4, FCGRT, KLHDC7A, CHST7, PCYT2, AHNAK2, RNF40, MT1G, GPX4, CRB3, CFAP119, MT1E, CYP2A13, MMP24, PYCR1, RGL2

Column: CTM2-12-e1098-s004.xlsx-Sheet0-Supplementary_Table_3B_Commonly_downregulated_genes_identified_in_GSE147507_and_GSE152075_datasets
Caption: Supplementary Table 3B.xlsx  Click here for additional data file
Genes (12): EEF1D, ATP1A1, CAVIN1, JUN, RPL3, PPP1CA, RPS3A, FOSB, SERTAD1, CIRBP, RPS5, UBXN1

Column: CTM2-12-e1098-s001.xlsx-Sheet0-Supplementary_Table_3A_Commonly_upregulated_genes_identified_in_GSE147507_and_GSE152075_datasets
Caption: Supplementary Table 3A.xlsx  Click here for additional data file
Genes (63): FCER1G, ADGRE1, LGALS9, ISG15, RTP4, OAS3, OASL, NBN, OAS1, IFIT1, PLEK, EPSTI1, DDX60L, SAMD9L, PATL1, CEACAM1, IFIT3, USP18, C3AR1, GAPT, C1QC, HERC5, EIF2AK2, IFIT2, TNFSF13B, OLR1, TFEC, IFI44L, IL2RG, OAS2, IFITM1, TNFSF10, IFI6, SAMD9, UBE2L6, TRIM38, IFITM3, RIGI, GBP5, SERPINB9, MX2, CCL8, CCL4, AQP9, CLEC4E, MNDA, IDO1, CXCL10, APOBEC3A, CLEC7A, IFIT5, PSTPIP2, SIRPB1, IGSF6, LCP2, ZBP1, LAMP3, MX1, FYB1, LILRA5, TNFSF14, EVI2B, SELL

Column: CTM2-12-e1098-s007.xlsx-drugGeneInteractions_SARS_CoV2-Supplementary_Table_4B_Most_significant_differentially_expressed_genes_mapped_to_existing_pharmaceutical_agents
Caption: Supplementary Table 4B.xlsx  Click here for additional data file
Genes (268): SLC9A5, CLCN7, ADRB2, HCN4, CTSF, MGLL, SLC2A1, P4HB, NDUFB10, RAMP1, NR1H2, NDUFV2, EPHA2, SQLE, NDUFAB1, AQP5, ST14, KIF19, SLC9A3, PDE6B, RNPEPL1, F12, IL20RA, CBR1, LTK, PROC, IL17RC, SIGIRR, MAP2K7, RORC, CLCN4, TUBA1B, TUBB6, FDFT1, PKN1, LTB, NDUFC2, BCR, NDUFS3, HBB, RPS6KA2, NDUFC1, QPCT, AKR1C3, DPP7, HDAC10, HBA2, TUBB4B, GJB5, CYP26A1, PMVK, PSENEN, MAP3K6, DAPK3, GRM5, PRMT1, MAP2K3, PLK3, RPS6KA4, MAPK15, NDUFS6, PTK6, CERK, MAP2K2, CSNK1G2, MSLN, FGFR3, CA9, TRPC1, NDUFA13, ITPKC, EEF2, ITGB2, GRIN3B, KCNN4, PSEN2, KCNQ1, WDR5, RPS6KA6, ESRRA, MAOB, COXFA4, AHCY, PSMB6, NDUFAF3, PIM3, EGLN2, SLC23A1, ATP1A1, S1PR4, LTC4S, KCNH3, STK16, GJB3, CDC42BPB, CMA1, CLCNKB, NEK11, SMPD1, ADRA2A, APEH, NOTCH3, FDPS, NDUFB8, SLC12A7, EPHB4, HSP90AA1, PSMB10, TPSAB1, TNNT3, TACSTD2, KEAP1, CTSD, PKMYT1, NDUFA11, GSTP1, FCGRT, TUBA1A, NDUFA10, KCNK5, TOP1MT, ITPKA, NDUFS8, TMPRSS2, HDAC9, MST1R, GRK6, SLC12A4, SCNN1A, MAP3K3, NUCB1, ULK3, CFD, LGR6, PSMA7, COMT, CYP2A6, ALOX15, IL12A, PLA2G10, NDUFB2, CTSH, IDH2, NDUFA2, SLC47A2, ALDH2, FZD8, HRAS, P4HTM, FZD1, NDUFB6, RXRA, NDUFS5, PSMD9, CNGA3, DGAT1, UCHL1, PSMD8, FAAH, MPL, DKK1, GJB1, MBTPS1, TUBB3, TNFRSF12A, PIEZO1, IMPDH1, DAGLA, ICAM3, PTGES2, GJD3, OPRL1, FGFR1, CDK4, RXRB, RPS6KB2, TNNI2, PCSK4, PHKG1, USP5, ASIC1, AKT1, SLC25A1, MMP15, GRK2, HDAC11, NDUFA3, PSMB3, TGFBR2, BCAT2, ABCC5, PRSS8, RAPGEF3, CD14, SMO, MKNK2, ORAI1, PIK3R2, FZD7, LTB4R2, CYP27A1, CES1, PARP3, ERBB2, ALDH5A1, NDUFB1, PTHLH, SLC1A5, CTSB, CD40, TRPM4, SLC5A2, BRD1, SLC29A1, ALOX5, KAT8, CLU, NDUFV1, MVK, ADRB1, GJA4, SCNN1B, SLC3A2, PRKAR1B, EPCAM, PTPRF, AKT2, THRA, SLC27A4, DMPK, GAA, NDUFA1, PPIA, ASIC3, NDUFA8, IL11RA, CCR10, SPHK2, TUBB2A, NPBWR1, SUV39H1, ACKR3, TNK1, CSNK1A1, TUBB2B, EPHB6, RARA, NEK1, CHKA, CYP2D6, NPEPL1, BCL2L1, DRD2, DDR1, PASK, CD19, PCSK9, EPHB3, ITGB5, LPAR2, GRM7, NDUFB7, HDAC5, KMT5C, CACNG6, ENTPD2, TNK2, NDUFA7
